Paper: PMC9832630
Source: Rummagene, which extracts columns of genes from supplementary tables. Genes are given as human symbols even where the study used another organism, and not in the table's order.

Column: 12916_2022_2723_MOESM1_ESM.xlsx-Supplementary_Table_S5-Unnamed_1
Caption: We conducted a GWAS mega-analysis using MLR on 6,**1**  Additional file 1: Table S1. Results of the GWAS mega-analysis using multinomial logistic regression (P < 0.00001). Table S2. Results from multinomial logistic regression with participant category as the outcome and adjusting for known T1D-associated HLA markers (rs9275490 and rs9271346) [42]. Table S3. Results of the logistic regression for the top two SNPs (rs3128852 and rs117744700) after adjusting for the effects of DM and CKD. Table S4. Results of fine-mapping analysis using top 3 SNPs. Table S5. Results of eQTL analysis using top 3 SNPs from GTEx. Table S6. Results of DEG analysis. Table S7. TWAS results for DKD
Genes (16): CYP21A2, HLA-DQB1, HLA-DQA1, AGER, C4A, HLA-DRB5, LY6G5B, WHR1, TNXB, HLA-DRA, PRRT1, HLA-DRB1, HLA-DQB2, HLA-DQA2, TSBP1, SKIC2

Column: 12916_2022_Article_2723.nxml--Unnamed_8
Caption: The most significant variant (rs31288**5**)  Differentially expressed genes of significant loci for DKD using Gene Expression Omnibus (GEO) dataset (GSE30529)TRIM27HLA-ACYP21A1PHLA-DQA1HLA-DQA2HLA-DQB1HLA-DQB2HLA-DRB1HLA-DRB6XXbac-BPG154L12.4
Genes (5): SLC71A2, OR5V1, HLA-DRB1, PARD3B, PGR

Column: 12916_2022_Article_2723.nxml--Gene_symbol
Genes (7): TRIM27, HLA-DRB1, HLA-DQB1, HLA-A, HLA-DQB2, HLA-DQA2, HLA-DQA1
